Paper: PMC11616159 (part 4 of 8)
Source: Rummagene, which extracts columns of genes from supplementary tables. Genes are given as human symbols even where the study used another organism, and not in the table's order.

Column: 13073_2024_1392_MOESM1_ESM.xlsx-Table_S1-Unnamed_22
Genes (568): AAAS, ABCA12, ABCA3, ABCA4, ABCB11, ABCB4, ABCC2, ABCC8, ABCD1, ACAD9, ACADM, ACADVL, ACAT1, ACOX1, ACSF3, ADA, ADAMTS2, ADAMTSL4, ADGRG1, ADGRV1, AGA, AGL, AGPS, AGXT, AHI1, AIPL1, AIRE, ALDH3A2, ALDH7A1, ALDOB, ALG1, ALG13, ALG6, ALMS1, ALPL, AMN, AMT, ANO10, AP1S1, AQP2, AR, ARG1, ARL6, ARSA, ARSB, ARSL, ARX, ASL, ASNS, ASPA, ASS1, ATM, ATP6V1B1, ATP7A, ATP7B, ATP8B1, ATRX, AVPR2, BBS1, BBS10, BBS12, BBS2, BBS4, BBS5, BBS7, BBS9, BCKDHA, BCKDHB, BCS1L, BLM, BLOC1S3, BLOC1S6, BMP1, BRIP1, BSND, BTD, BTK, CAD, CANT1, CAPN3, CASQ2, CBS, CC2D1A, CC2D2A, CCDC39, CCDC88C, CCN6, CD3D, CD3E, CD40, CD40LG, CD59, CDH23, CEP152, CEP290, CERKL, CFTR, CHAT, CHM, CHRNE, CHRNG, CIITA, CLCN1, CLN3, CLN5, CLN6, CLN8, CLRN1, CNGB3, COL11A2, COL17A1, COL27A1, COL4A3, COL4A4, COL4A5, COL7A1, COX15, CPS1, CPT1A, CPT2, CRB1, CRTAP, CTNS, CTSA, CTSC, CTSD, CTSK, CYBA, CYBB, CYP11A1, CYP11B1, CYP11B2, CYP17A1, CYP19A1, CYP1B1, CYP21A2, CYP27A1, CYP27B1, CYP7B1, DBT, DCAF17, DCLRE1C, DDX11, DGAT1, DGUOK, DHCR7, DHDDS, DKC1, DLD, DLL3, DMD, DNAAF19, DNAH11, DNAH5, DNAI1, DNAI2, DNMT3B, DOK7, DUOX2, DYNC2H1, DYSF, EDA, EIF2AK3, EIF2B1, EIF2B2, EIF2B3, EIF2B4, EIF2B5, ELP1, EMD, EPG5, ERCC2, ERCC6, ERCC8, ESCO2, ETFA, ETFB, ETFDH, ETHE1, EVC, EVC2, EXOSC3, EYS, F11, F2, F5, F9, FAH, FAM161A, FANCA, FANCB, FANCC, FANCD2, FANCE, FANCG, FANCI, FANCL, FBP1, FBXO7, FH, FHL1, FKBP10, FKRP, FKTN, FMO3, FMR1, FOXN1, FOXRED1, FRAS1, FREM2, FUCA1, G6PC1, G6PC3, G6PD, GAA, GALC, GALE, GALK1, GALNS, GALNT3, GALT, GAMT, GATM, GBA1, GBE1, GCDH, GCH1, GDF5, GFM1, GHR, GJB1, GJB2, GLA, GLB1, GLDC, GLE1, GNE, GNPAT, GNPTAB, GNPTG, GNS, GORAB, GP1BA, GP9, GRHPR, GRIP1, GSS, GUCY2D, GUSB, HADH, HADHA, HADHB, HAMP, HAX1, HBA1, HBA2, HBB, HCFC1, HEXA, HEXB, HFE, HGD, HGSNAT, HJV, HLCS, HMGCL, HMOX1, HOGA1, HPD, HPRT1, HPS1, HPS3, HPS4, HPS5, HPS6, HSD17B10, HSD17B3, HSD17B4, HSD3B2, HYAL1, HYLS1, IDS, IDUA, IGHMBP2, IKBKB, IL2RG, IL7R, INVS, ITGA6, ITGB3, ITGB4, IVD, JAK3, KCNJ1, KCNJ11, L1CAM, LAMA2, LAMA3, LAMB3, LAMC2, LARGE1, LCA5, LDLR, LDLRAP1, LHX3, LIFR, LIG4, LIPA, LMBRD1, LOXHD1, LPL, LRAT, LRP2, LRPPRC, LYST, MAK, MAN2B1, MANBA, MCCC1, MCCC2, MCEE, MCOLN1, MCPH1, MECP2, MECR, MED17, MEFV, MESP2, MFSD8, MID1, MKKS, MKS1, MLC1, MLYCD, MMAA, MMAB, MMACHC, MMADHC, MMUT, MOCS1, MOCS2, MPI, MPL, MPV17, MRE11, MTHFR, MTM1, MTR, MTREX, MTRR, MTTP, MUSK, MVK, MYO15A, MYO7A, NAGA, NAGLU, NAGS, NBN, NCF2, NDRG1, NDUFAF2, NDUFAF5, NDUFS4, NDUFS6, NDUFS7, NDUFV1, NEB, NEU1, NGLY1, NPC1, NPC2, NPHP1, NPHS1, NPHS2, NR0B1, NR2E3, NSMCE3, NTRK1, OAT, OCA2, OCRL, OPA3, OSTM1, OTC, OTOA, OTOF, P3H1, PAH, PANK2, PC, PCBD1, PCCA, PCCB, PCDH15, PCNT, PDHA1, PDHB, PEPD, PET100, PEX1, PEX10, PEX12, PEX13, PEX16, PEX2, PEX26, PEX5, PEX6, PEX7, PFKM, PGM3, PHGDH, PHKB, PHKG2, PHYH, PIGN, PJVK, PKHD1, PLA2G6, PLEKHG5, PLOD1, PLP1, PMM2, PNPO, POLG, POLH, POMGNT1, POMT1, POMT2, POR, POU1F1, PPT1, PRCD, PRDM5, PRF1, PROP1, PRPS1, PSAP, PTPRC, PTS, PUS1, PYGM, QDPR, RAB23, RAG1, RAG2, RAPSN, RARS2, RDH12, RLBP1, RNASEH2A, RNASEH2B, RNASEH2C, RP2, RPE65, RPGRIP1L, RS1, RTEL1, RXYLT1, RYR1, SACS, SAMD9, SAMHD1, SCO2, SEC23B, SEPSECS, SERPINA1, SGCA, SGCB, SGCD, SGCG, SGSH, SKIC3, SLC12A1, SLC12A3, SLC12A6, SLC17A5, SLC19A2, SLC19A3, SLC1A4, SLC22A5, SLC25A13, SLC25A15, SLC25A20, SLC26A2, SLC26A3, SLC26A4, SLC27A4, SLC35A3, SLC37A4, SLC38A8, SLC39A4, SLC45A2, SLC4A11, SLC5A5, SLC6A8, SLC7A7, SMARCAL1, SMN1, SMPD1, SNAP29, SPG11, SPR, SRD5A2, ST3GAL5, STAR, STX11, STXBP2, SUMF1, SUOX, SURF1, SYNE4, TAFAZZIN, TANGO2, TAT, TBCD, TBCE, TCIRG1, TCN2, TECPR2, TERT, TF, TFR2, TG, TGM1, TH, TK2, TMC1, TMEM216, TMEM67, TMPRSS3, TPO, TPP1, TREX1, TRIM32, TRIM37, TRMU, TSEN54, TSFM, TSHB, TSHR, TTPA, TULP1, TYMP, TYR, TYRP1, UBR1, UNC13D, USH1C, USH2A, VDR, VLDLR, VPS11, VPS13A, VPS13B, VPS45, VPS53, VRK1, VSX2, WAS, WNT10A, WRN, XPA, XPC, ZBTB24, ZFYVE26, ZNF469

Column: 13073_2024_1392_MOESM1_ESM.xlsx-Table_S1-Unnamed_23
Genes (563): AAAS, ABCA12, ABCA3, ABCA4, ABCB11, ABCB4, ABCC2, ABCC8, ABCD1, ACAD9, ACADM, ACADVL, ACAT1, ACOX1, ACSF3, ADA, ADAMTS2, ADAMTSL4, ADGRG1, ADGRV1, AGA, AGL, AGPS, AGXT, AHI1, AIPL1, AIRE, ALDH3A2, ALDH7A1, ALDOB, ALG1, ALG13, ALG6, ALMS1, ALPL, AMN, AMT, ANO10, AP1S1, AQP2, AR, ARG1, ARL6, ARSA, ARSB, ARSL, ARX, ASL, ASNS, ASPA, ASS1, ATM, ATP6V1B1, ATP7A, ATP7B, ATP8B1, ATRX, AVPR2, BBS1, BBS10, BBS12, BBS2, BBS4, BBS5, BBS7, BBS9, BCKDHA, BCKDHB, BCS1L, BLM, BLOC1S3, BLOC1S6, BMP1, BRIP1, BSND, BTD, BTK, CAD, CANT1, CAPN3, CASQ2, CBS, CC2D1A, CC2D2A, CCDC88C, CCN6, CD3D, CD3E, CD40, CD40LG, CD59, CDH23, CEP152, CEP290, CERKL, CFTR, CHAT, CHM, CHRNE, CHRNG, CIITA, CLCN1, CLN3, CLN5, CLN6, CLN8, CLRN1, CNGB3, COL11A2, COL17A1, COL27A1, COL4A3, COL4A4, COL4A5, COL7A1, COX15, CPS1, CPT1A, CPT2, CRB1, CRTAP, CTNS, CTSA, CTSC, CTSD, CTSK, CYBA, CYBB, CYP11A1, CYP11B1, CYP11B2, CYP17A1, CYP19A1, CYP1B1, CYP21A2, CYP27A1, CYP27B1, CYP7B1, DBT, DCAF17, DCLRE1C, DDX11, DGAT1, DGUOK, DHCR7, DHDDS, DKC1, DLD, DLL3, DMD, DNAAF19, DNAH11, DNAH5, DNAI1, DNAI2, DNMT3B, DOK7, DUOX2, DYNC2H1, DYSF, EDA, EIF2AK3, EIF2B1, EIF2B2, EIF2B3, EIF2B4, EIF2B5, ELP1, EMD, EPG5, ERCC2, ERCC6, ERCC8, ESCO2, ETFA, ETFB, ETFDH, ETHE1, EVC, EVC2, EXOSC3, EYS, F11, F2, F5, F9, FAH, FAM161A, FANCA, FANCB, FANCC, FANCD2, FANCE, FANCG, FANCI, FANCL, FBP1, FBXO7, FH, FHL1, FKBP10, FKRP, FKTN, FMO3, FMR1, FOXN1, FOXRED1, FRAS1, FREM2, FUCA1, G6PC1, G6PC3, G6PD, GAA, GALC, GALE, GALK1, GALNS, GALNT3, GALT, GAMT, GATM, GBA1, GBE1, GCDH, GCH1, GDF5, GFM1, GHR, GJB1, GJB2, GLA, GLB1, GLDC, GLE1, GNE, GNPAT, GNPTAB, GNPTG, GNS, GORAB, GP1BA, GP9, GRHPR, GRIP1, GSS, GUCY2D, GUSB, HADH, HADHA, HADHB, HAMP, HAX1, HBA1, HBA2, HBB, HCFC1, HEXA, HEXB, HFE, HGD, HGSNAT, HJV, HLCS, HMGCL, HMOX1, HOGA1, HPD, HPRT1, HPS1, HPS3, HPS4, HPS5, HPS6, HSD17B10, HSD17B3, HSD17B4, HSD3B2, HYAL1, HYLS1, IDS, IDUA, IGHMBP2, IKBKB, IL2RG, IL7R, INVS, ITGA6, ITGB3, ITGB4, IVD, JAK3, KCNJ1, KCNJ11, L1CAM, LAMA2, LAMA3, LAMB3, LAMC2, LARGE1, LCA5, LDLR, LDLRAP1, LHX3, LIFR, LIG4, LIPA, LMBRD1, LOXHD1, LPL, LRAT, LRP2, LRPPRC, LYST, MAK, MAN2B1, MANBA, MCCC1, MCCC2, MCEE, MCOLN1, MCPH1, MECP2, MECR, MED17, MEFV, MESP2, MFSD8, MID1, MKKS, MKS1, MLC1, MLYCD, MMAA, MMAB, MMACHC, MMADHC, MMUT, MOCS1, MOCS2, MPI, MPL, MPV17, MRE11, MTHFR, MTM1, MTR, MTREX, MTRR, MTTP, MUSK, MVK, MYO15A, MYO7A, NAGA, NAGLU, NAGS, NBN, NCF2, NDRG1, NDUFAF2, NDUFAF5, NDUFS4, NDUFS6, NDUFS7, NDUFV1, NEB, NEU1, NGLY1, NPC1, NPC2, NPHP1, NPHS1, NPHS2, NR0B1, NSMCE3, NTRK1, OAT, OCA2, OCRL, OPA3, OSTM1, OTC, OTOA, OTOF, P3H1, PAH, PANK2, PC, PCBD1, PCCA, PCCB, PCDH15, PCNT, PDHA1, PDHB, PEPD, PET100, PEX1, PEX10, PEX12, PEX13, PEX16, PEX2, PEX26, PEX5, PEX6, PEX7, PFKM, PGM3, PHGDH, PHKB, PHKG2, PHYH, PIGN, PJVK, PKHD1, PLA2G6, PLEKHG5, PLOD1, PLP1, PMM2, PNPO, POLG, POLH, POMGNT1, POMT1, POMT2, POR, POU1F1, PPT1, PRCD, PRDM5, PRF1, PROP1, PRPS1, PSAP, PTPRC, PTS, PUS1, PYGM, QDPR, RAB23, RAG1, RAG2, RAPSN, RARS2, RDH12, RLBP1, RNASEH2A, RNASEH2B, RNASEH2C, RP2, RPE65, RPGRIP1L, RS1, RTEL1, RXYLT1, RYR1, SACS, SAMD9, SAMHD1, SEC23B, SEPSECS, SERPINA1, SGCA, SGCB, SGCD, SGCG, SGSH, SKIC3, SLC12A1, SLC12A3, SLC12A6, SLC17A5, SLC19A2, SLC19A3, SLC1A4, SLC22A5, SLC25A13, SLC25A15, SLC25A20, SLC26A2, SLC26A3, SLC26A4, SLC27A4, SLC35A3, SLC37A4, SLC38A8, SLC39A4, SLC45A2, SLC4A11, SLC5A5, SLC6A8, SLC7A7, SMARCAL1, SMN1, SMPD1, SNAP29, SPG11, SPR, ST3GAL5, STAR, STX11, STXBP2, SUMF1, SUOX, SURF1, SYNE4, TAFAZZIN, TANGO2, TAT, TBCD, TCIRG1, TCN2, TECPR2, TERT, TF, TFR2, TG, TGM1, TH, TK2, TMC1, TMEM216, TMEM67, TMPRSS3, TPO, TPP1, TREX1, TRIM32, TRIM37, TRMU, TSEN54, TSFM, TSHB, TSHR, TTPA, TULP1, TYMP, TYR, TYRP1, UBR1, UNC13D, USH1C, USH2A, VDR, VLDLR, VPS11, VPS13A, VPS13B, VPS45, VPS53, VRK1, VSX2, WAS, WNT10A, WRN, XPA, XPC, ZBTB24, ZFYVE26, ZNF469

Column: 13073_2024_1392_MOESM1_ESM.xlsx-Table_S1-Unnamed_24
Genes (2306): AAAS, AARS1, AASS, ABAT, ABCB11, ABCB6, ABCB7, ABCC6, ABCC9, ABCD1, ABCD4, ABHD16A, ABHD5, ABL1, ACAD9, ACADM, ACADS, ACADVL, ACAN, ACAT1, ACBD5, ACBD6, ACER3, ACO2, ACOX1, ACP5, ACSL4, ACTA1, ACTA2, ACTB, ACTG1, ACTL6B, ACVR1, ACVR2B, ACY1, ADA, ADAM22, ADAMTS18, ADAMTS9, ADAMTSL2, ADAR, ADARB1, ADCY5, ADGRG1, ADGRG6, ADK, ADNP, ADPRS, ADSL, AFF2, AFF3, AFF4, AFG2A, AFG2B, AFG3L2, AGA, AGK, AGL, AGO1, AGPS, AGTPBP1, AGXT, AHDC1, AHI1, AIFM1, AIMP1, AIPL1, AIRE, AK2, AKR1D1, AKT1, AKT2, AKT3, ALAD, ALDH18A1, ALDH1A2, ALDH1A3, ALDH3A2, ALDH4A1, ALDH5A1, ALDH7A1, ALDOA, ALG1, ALG11, ALG12, ALG13, ALG2, ALG3, ALG6, ALG8, ALG9, ALKBH8, ALMS1, ALPL, ALS2, ALX1, ALX3, ALX4, AMER1, AMOTL1, AMPD2, AMT, ANAPC1, ANK2, ANKH, ANKRD11, ANKRD17, ANKRD26, ANO1, ANO5, ANTXR1, AP1B1, AP1G1, AP1S2, AP2M1, AP2S1, AP3B2, AP4B1, AP4E1, AP4M1, AP4S1, APC2, APTX, AR, ARCN1, ARF1, ARF3, ARFGEF1, ARFGEF2, ARG1, ARHGAP31, ARHGAP35, ARHGEF6, ARHGEF9, ARID1A, ARID1B, ARID2, ARL14EP, ARL3, ARL6, ARMC9, ARNT2, ARPC4, ARSA, ARSB, ARSL, ARX, ASAH1, ASCC1, ASCC3, ASCL1, ASH1L, ASL, ASNS, ASPA, ASPH, ASPM, ASS1, ASXL1, ASXL2, ASXL3, ATAD3A, ATG4D, ATG7, ATIC, ATL1, ATM, ATN1, ATOH7, ATP13A2, ATP1A1, ATP1A2, ATP1A3, ATP2B1, ATP5F1A, ATP5F1D, ATP6AP2, ATP6V0A1, ATP6V0C, ATP6V1A, ATP6V1B1, ATP6V1B2, ATP6V1E1, ATP7A, ATP8A2, ATP8B1, ATP9A, ATR, ATRX, AUH, AUTS2, AXIN1, B3GALNT2, B3GALT6, B3GAT3, B4GALT1, B4GALT7, B9D1, BANF1, BAP1, BAZ2B, BBS1, BBS10, BBS12, BBS2, BBS4, BBS5, BBS7, BBS9, BCAP31, BCAS3, BCKDHA, BCKDHB, BCL11A, BCL11B, BCOR, BCORL1, BCS1L, BFSP2, BGN, BHLHA9, BICD2, BICRA, BIN1, BLM, BLOC1S6, BLTP1, BMP2, BMP4, BMPER, BMPR1B, BNC2, BOLA3, BPNT2, BPTF, BRAF, BRAT1, BRCA1, BRCA2, BRD4, BRF1, BRIP1, BRPF1, BRSK2, BRWD3, BSND, BTD, BUB1, BUB1B, C12orf57, C1QBP, C2CD3, CA2, CA5A, CA8, CACNA1A, CACNA1B, CACNA1C, CACNA1D, CACNA1E, CACNA1G, CACNA1H, CACNB4, CAD, CAMK2A, CAMK2B, CAMK2G, CAMSAP1, CAMTA1, CANT1, CAPN10, CAPRIN1, CARS1, CARS2, CASK, CASP2, CAV1, CBL, CBS, CC2D1A, CC2D2A, CCBE1, CCDC22, CCDC32, CCDC40, CCDC47, CCDC78, CCDC8, CCDC88A, CCDC88C, CCNA2, CCND2, CCNK, CCNO, CD151, CD96, CDC40, CDC42, CDC42BPB, CDC45, CDC6, CDH1, CDH11, CDH15, CDH2, CDH23, CDH3, CDK10, CDK13, CDK16, CDK19, CDK5RAP2, CDK8, CDKL5, CDKN1C, CDON, CDT1, CELF2, CENPF, CEP104, CEP135, CEP152, CEP290, CEP41, CEP57, CEP63, CEP83, CEP85L, CERT1, CFAP298, CFAP300, CFAP410, CFAP418, CFC1, CFL2, CHAMP1, CHD1, CHD2, CHD3, CHD4, CHD5, CHD7, CHD8, CHKA, CHM, CHMP1A, CHRDL1, CHRM1, CHRNA1, CHRNA2, CHRNA3, CHRNA4, CHRNB1, CHRNB2, CHRNG, CHST14, CHST3, CHSY1, CHUK, CIB2, CIC, CISD2, CIT, CKAP2L, CLCN3, CLCN4, CLCN6, CLCN7, CLCNKA, CLCNKB, CLDN19, CLDN5, CLIC2, CLMP, CLN3, CLN5, CLN6, CLN8, CLP1, CLPB, CLPP, CLTC, CNKSR1, CNKSR2, CNNM2, CNOT1, CNOT3, CNPY3, CNTNAP1, CNTNAP2, COA5, COA8, COASY, COG1, COG4, COG5, COG7, COG8, COL10A1, COL11A1, COL11A2, COL13A1, COL18A1, COL1A1, COL25A1, COL27A1, COL2A1, COL4A1, COL4A2, COL4A3, COL4A4, COL6A1, COL6A2, COL6A3, COL9A1, COL9A2, COL9A3, COLEC10, COLEC11, COMP, COPB1, COPB2, COQ2, COQ4, COQ5, COQ8A, COQ9, COX10, COX14, COX15, COX16, COX6B1, COX7B, CPAMD8, CPAP, CPLANE1, CPS1, CPSF3, CRADD, CRB1, CRB2, CRBN, CREBBP, CRELD1, CRIM1, CRIPT, CRKL, CRPPA, CRX, CRYAA, CRYAB, CRYBA1, CRYBA4, CRYBB1, CRYBB2, CRYBB3, CRYGC, CRYGD, CSDE1, CSF1R, CSNK1G1, CSNK2A1, CSNK2B, CSPP1, CSTA, CSTB, CTBP1, CTC1, CTCF, CTDP1, CTNNA2, CTNNB1, CTNND1, CTNND2, CTNS, CTSA, CTSD, CTSK, CTU2, CUL3, CUL4B, CUL7, CUX1, CUX2, CWC27, CYB5R3, CYC1, CYFIP2, CYP1B1, CYP24A1, CYP27A1, CYP2U1, D2HGDH, DACT1, DAG1, DARS1, DARS2, DAW1, DBT, DCAF17, DCC, DCDC2, DCHS1, DCX, DDB1, DDB2, DDC, DDHD1, DDHD2, DDOST, DDR2, DDX11, DDX23, DDX3X, DDX54, DDX59, DDX6, DEAF1, DEGS1, DENND5A, DEPDC5, DGAT1, DHCR24, DHCR7, DHDDS, DHFR, DHODH, DHPS, DHRS3, DHTKD1, DHX16, DHX30, DHX34, DHX37, DIP2B, DIS3L2, DISP1, DKC1, DLAT, DLD, DLG3, DLG4, DLG5, DLL1, DLL3, DLL4, DLX5, DMD, DMP1, DMPK, DNA2, DNAAF11, DNAAF19, DNAAF3, DNAAF4, DNAAF5, DNAAF6, DNAH14, DNAH5, DNAH9, DNAJB13, DNAJB4, DNAJC12, DNM1, DNM1L, DNMT3A, DNMT3B, DOCK6, DOCK7, DOCK8, DOHH, DOLK, DPAGT1, DPF2, DPH5, DPM1, DPM3, DPYSL5, DRC1, DRC2, DRC4, DSE, DSG1, DSP, DSPP, DSTYK, DVL1, DVL3, DYM, DYNC1H1, DYNC1I2, DYNC2H1, DYNC2I1, DYNC2I2, DYNC2LI1, DYRK1A, EBF3, EBP, ECEL1, ECHS1, ECM1, EDA, EDAR, EDEM3, EDN1, EDNRA, EDNRB, EED, EEF1A2, EEF1B2, EEF2, EFEMP2, EFNB1, EFTUD2, EGR2, EHMT1, EIF2AK1, EIF2AK2, EIF2AK3, EIF2B4, EIF2B5, EIF2S3, EIF3F, EIF4A3, EIF5A, ELAC2, ELFN1, ELMO2, ELN, ELOVL4, ELP2, EMC1, EMC10, EMG1, EMX2, ENPP1, ENTPD1, EOGT, EOMES, EP300, EPB41L1, EPCAM, EPG5, EPHB4, EPRS1, ERBB3, ERCC1, ERCC2, ERCC3, ERCC4, ERCC5, ERCC6, ERCC6L2, ERCC8, ERF, ERLIN2, ERMARD, ESCO2, ETFA, ETFB, ETFDH, ETHE1, EVC, EVC2, EXOSC2, EXOSC3, EXOSC9, EXPH5, EXT1, EXT2, EXTL3, EYA1, EZH2, FAH, FAM111A, FAM149B1, FAM161A, FAM20A, FAM20C, FANCA, FANCB, FANCC, FANCD2, FANCE, FANCF, FANCG, FANCI, FANCL, FANCM, FAR1, FARS2, FASN, FAT4, FBLN1, FBN1, FBN2, FBP1, FBXL4, FBXO11, FBXO28, FBXW11, FBXW4, FBXW7, FCSK, FDFT1, FEM1C, FEZF1, FGD1, FGF10, FGF12, FGF13, FGF14, FGF3, FGF9, FGFR1, FGFR2, FGFR3, FH, FHL1, FIG4, FKBP10, FKBP14, FKRP, FKTN, FLAD1, FLG, FLNA, FLNB, FLT4, FLVCR1, FLVCR2, FMN2, FMR1, FN1, FOLR1, FOXC1, FOXC2, FOXE1, FOXE3, FOXF1, FOXG1, FOXI3, FOXJ1, FOXL2, FOXN1, FOXP1, FOXP2, FOXP3, FOXP4, FOXRED1, FRA10AC1, FRAS1, FREM1, FREM2, FRMD5, FRMD7, FRMPD4, FRRS1L, FRY, FTCD, FTL, FTO, FTSJ1, FUCA1, FUT8, FXR1, FYCO1, FZD5, FZD6, FZR1, GAA, GABBR1, GABBR2, GABRA1, GABRB2, GABRB3, GABRG1, GABRG2, GAD1, GALC, GALE, GALK1, GALNS, GALT, GAMT, GAN, GATA2, GATA3, GATA4, GATA6, GATAD2B, GATM, GBA1, GBA2, GBE1, GCDH, GCH1, GCSH, GDF1, GDF11, GDF3, GDF5, GDF6, GDI1, GEMIN4, GEMIN5, GFAP, GFER, GFM1, GHR, GIGYF1, GJA1, GJA3, GJA8, GJB3, GJC2, GK, GLB1, GLDC, GLDN, GLE1, GLI2, GLI3, GLIS2, GLIS3, GLMN, GLRA1, GLRB, GLUD1, GLUL, GM2A, GMNN, GMPPA, GMPPB, GNA11, GNA14, GNAI1, GNAI3, GNAO1, GNAQ, GNAS, GNB1, GNB2, GNB3, GNB5, GNE, GNPAT, GNPTAB, GNPTG, GNS, GOLGA2, GON4L, GORAB, GOT2, GPAA1, GPC3, GPC4, GPC6, GPHN, GPSM2, GPX4, GREB1L, GRHL2, GRHL3, GRIA1, GRIA2, GRIA3, GRIA4, GRID2, GRIK2, GRIN1, GRIN2A, GRIN2B, GRIN2D, GRM1, GRM6, GRM7, GSPT2, GTF2E2, GTF2H5, GTF2IRD1, GTPBP2, GTPBP3, GUCY2C, GUSB, GZF1, H1-4, H2AC6, H3-3A, H3-3B, H3-4, H4C11, H4C3, HAAO, HACD1, HACE1, HADH, HADHA, HARS1, HAX1, HCCS, HCFC1, HCN1, HDAC4, HDAC8, HECW2, HERC1, HERC2, HESX1, HEXA, HEXB, HGSNAT, HIBCH, HINT1, HIRA, HIVEP2, HK1, HLCS, HMGB1, HMGB3, HMGCL, HMGCS2, HMX1, HNF4A, HNRNPA2B1, HNRNPD, HNRNPH1, HNRNPH2, HNRNPK, HNRNPR, HNRNPU, HOXA1, HOXA11, HOXA13, HOXB1, HOXC13, HOXD13, HPD, HPDL, HPGD, HPRT1, HPS1, HPSE2, HR, HRAS, HS2ST1, HSD17B10, HSD17B4, HSD3B7, HSF4, HSPD1, HSPG2, HTRA2, HUWE1, HYAL1, HYAL2, HYCC1, HYDIN, HYLS1, IARS1, IARS2, IDS, IDUA, IFIH1, IFITM5, IFT122, IFT140, IFT172, IFT43, IFT74, IFT80, IGBP1, IGF1, IGF1R, IGF2, IGFBP7, IGHMBP2, IGSF1, IHH, IL11, IL11RA, IL1RAPL1, INPP4A, INPP5E, INPP5K, INPPL1, IPO8, IQSEC1, IQSEC2, IREB2, IRF2BPL, IRF6, IRX5, ITCH, ITGA3, ITGA6, ITGA7, ITGA8, ITPR1, IVD, JAG1, JAG2, JAGN1, JAK3, JAM3, JARID2, JMJD1C, KANK1, KANSL1, KARS1, KAT5, KAT6A, KAT6B, KATNB1, KBTBD13, KCNA1, KCNA2, KCNA4, KCNB1, KCNC1, KCNC3, KCND3, KCNE1, KCNH1, KCNH5, KCNJ10, KCNJ11, KCNJ6, KCNJ8, KCNK3, KCNK4, KCNK9, KCNMA1, KCNN3, KCNQ1, KCNQ2, KCNQ3, KCNQ5, KCNT1, KCNT2, KCTD1, KCTD7, KDELR2, KDM1A, KDM2B, KDM3B, KDM4B, KDM5A, KDM5B, KDM5C, KDM6A, KDM6B, KIAA0586, KIDINS220, KIF11, KIF14, KIF1A, KIF22, KIF2A, KIF3B, KIF4A, KIF5A, KIF5C, KIF7, KIFBP, KIRREL3, KIT, KITLG, KLF1, KLF7, KLF8, KLHL15, KLHL40, KLHL7, KMT2A, KMT2B, KMT2C, KMT2D, KMT2E, KMT5B, KPNA7, KPTN, KRAS, KRIT1, KRT74, L1CAM, L2HGDH, LAGE3, LAMA1, LAMA2, LAMB1, LAMC3, LAMP2, LARGE1, LARP7, LARS2, LAS1L, LBR, LDB3, LEFTY2, LEMD2, LEMD3, LETM1, LFNG, LGI4, LHX3, LHX4, LIAS, LIFR, LIG4, LINGO1, LINS1, LIPN, LIPT1, LIPT2, LMBRD1, LMBRD2, LMNA, LMNB1, LMNB2, LMOD3, LMX1B, LNPK, LONP1, LRAT, LRBA, LRIG2, LRIT3, LRP2, LRP4, LRP5, LRP6, LRPAP1, LRPPRC, LRRC56, LTBP1, LTBP2, LTBP3, LYSET, LYST, LZTR1, MAB21L1, MAB21L2, MACF1, MADD, MAF, MAFB, MAGEL2, MAGI2, MAGT1, MAMLD1, MAN1B1, MAN2A2, MAN2B1, MAN2C1, MANBA, MAOA, MAP2K1, MAP2K2, MAP3K1, MAP3K7, MAPK1, MAPK10, MAPK8IP3, MAPKAPK5, MAPRE2, MASP1, MAST1, MAT1A, MATN3, MAU2, MBD5, MBOAT7, MC2R, MCCC1, MCCC2, MCEE, MCOLN1, MCPH1, MDH2, MECOM, MECP2, MECR, MED11, MED12, MED13, MED13L, MED17, MED23, MED25, MED27, MEF2C, MEGF10, MEGF8, MEIS2, MEOX1, MESD, MESP2, METTL23, METTL5, MFF, MFN2, MFRP, MFSD2A, MFSD8, MGAT2, MGP, MIB1, MICU1, MID1, MITF, MKKS, MKS1, MLC1, MLYCD, MMAA, MMAB, MMACHC, MMADHC, MMGT1, MMP13, MMP14, MMP15, MMP21, MMUT, MN1, MNX1, MOCS1, MOCS2, MOGS, MORC2, MPDU1, MPDZ, MPI, MPLKIP, MPV17, MPZ, MRAS, MRE11, MRPS2, MRPS22, MRPS34, MSI1, MSL2, MSL3, MSX1, MSX2, MTF1, MTHFR, MTM1, MTO1, MTOR, MTR, MTRFR, MTRR, MTSS2, MYBPC1, MYCBP2, MYCN, MYF5, MYH10, MYH11, MYH3, MYH6, MYH8, MYH9, MYL1, MYL11, MYLK, MYO18B, MYO5A, MYO5B, MYO7A, MYOC, MYOCD, MYPN, MYRF, MYSM1, MYT1, MYT1L, NAA10, NAA15, NAA20, NACC1, NADK2, NADSYN1, NAE1, NAGA, NAGLU, NAGS, NALCN, NAPB, NARS1, NARS2, NAXD, NAXE, NBAS, NBEA, NBN, NCAPD2, NCAPD3, NCAPG2, NCAPH, NCDN, NCKAP1, NCOR1, NDE1, NDNF, NDP, NDST1, NDUFA1, NDUFA10, NDUFA12, NDUFA6, NDUFA8, NDUFA9, NDUFAF2, NDUFAF8, NDUFB11, NDUFB3, NDUFB7, NDUFB8, NDUFS1, NDUFS4, NDUFS7, NDUFS8, NDUFV1, NDUFV2, NEB, NECTIN1, NECTIN4, NEDD4L, NEK1, NEK8, NEU1, NEXMIF, NF1, NFE2L2, NFIA, NFIB, NFIX, NFU1, NGLY1, NHLRC2, NHP2, NHS, NIPBL, NKAP, NKX2-1, NKX2-5, NKX3-2, NKX6-2, NLGN3, NLGN4X, NMNAT1, NODAL, NOG, NONO, NOP10, NOTCH1, NOTCH2, NOTCH3, NOVA2, NPC1, NPC2, NPHP1, NPHP3, NPHP4, NPHS1, NPHS2, NPM1, NPR2, NPR3, NR1I3, NR2F1, NR2F2, NR4A2, NRAS, NRCAM, NRROS, NRXN1, NRXN2, NRXN3, NSD1, NSD2, NSDHL, NSMCE3, NSRP1, NSUN2, NT5C3A, NTNG2, NTRK1, NTRK2, NUBPL, NUDT2, NUP107, NUP133, NUP214, NUP54, NUP62, NUS1, NYX, OBSL1, OCLN, OCRL, ODAD1, ODAD2, ODAD3, ODAD4, ODAPH, ODC1, OFD1, OGDH, OGDHL, OGT, ONECUT1, OPHN1, ORC1, ORC4, ORC6, OSGEP, OTC, OTOGL, OTUD5, OTUD6B, OTUD7A, OTULIN, OTX2, OXCT1, OXR1, P3H1, P4HB, P4HTM, PACS1, PACS2, PAFAH1B1, PAH, PAK1, PAK3, PALB2, PAN2, PAPSS2, PARN, PARP1, PAX1, PAX2, PAX3, PAX6, PAX8, PAX9, PBX1, PC, PCARE, PCBD1, PCBP2, PCCA, PCCB, PCDH12, PCDH19, PCDHGC4, PCNT, PCYT1A, PCYT2, PDCD10, PDE10A, PDE4D, PDE6G, PDE6H, PDGFRB, PDHA1, PDHX, PDIA6, PDSS1, PDSS2, PECR, PEPD, PET100, PEX1, PEX10, PEX11B, PEX12, PEX13, PEX14, PEX16, PEX19, PEX2, PEX26, PEX3, PEX5, PEX6, PEX7, PGAP1, PGAP2, PGAP3, PGK1, PGM1, PGM2L1, PGM3, PHACTR1, PHC1, PHF21A, PHF6, PHF8, PHGDH, PHIP, PHOX2B, PI4KA, PIBF1, PIDD1, PIEZO1, PIEZO2, PIGA, PIGB, PIGG, PIGH, PIGK, PIGL, PIGM, PIGN, PIGO, PIGQ, PIGS, PIGT, PIGU, PIGV, PIGY, PIK3CA, PIK3R1, PIK3R2, PIP5K1C, PITX1, PITX2, PITX3, PKD1L1, PKHD1, PLA2G6, PLAA, PLCB1, PLCB4, PLCE1, PLCG2, PLCH1, PLEC, PLK4, PLOD1, PLOD2, PLOD3, PLP1, PLPBP, PLXNA1, PLXND1, PMM2, PMPCB, PMS2, PNKP, PNPLA1, PNPLA2, PNPLA6, PNPO, PNPT1, POC1A, POC1B, POGZ, POLA1, POLD1, POLE, POLG, POLR1A, POLR1C, POLR1D, POLR2A, POLR3A, POLR3B, POLR3GL, POMGNT1, POMGNT2, POMK, POMP, POMT1, POMT2, PORCN, POT1, POU1F1, POU3F3, POU4F1, PPA2, PPFIBP1, PPIL1, PPM1D, PPP1CB, PPP1R12A, PPP1R13L, PPP1R15B, PPP1R21, PPP2CA, PPP2R1A, PPP2R5D, PPP3CA, PPT1, PQBP1, PRDM12, PRDM13, PRDM15, PRDM6, PRDX3, PREPL, PRIM1, PRKACA, PRKACB, PRKAR1A, PRKAR1B, PRKD1, PRKG2, PRMT7, PRMT9, PROP1, PRORP, PROSER1, PRPF8, PRPS1, PRR12, PRRT2, PRRX1, PRSS12, PRSS56, PRUNE1, PSAP, PSAT1, PSMB8, PSMC1, PSMC5, PSMD12, PSPH, PTCH1, PTCHD1, PTDSS1, PTEN, PTF1A, PTH, PTH1R, PTHLH, PTPN11, PTPN14, PTPRF, PTRH2, PTS, PUF60, PURA, PUS1, PUS3, PUS7, PXDN, PYCR1, PYCR2, PYGL, PYROXD1, QARS1, QDPR, QKI, QRICH1, RAB11A, RAB11B, RAB14, RAB18, RAB23, RAB39B, RAB3GAP1, RAB3GAP2, RABL6, RAC1, RAC3, RAD21, RAD50, RAD51, RAD51C, RAF1, RAI1, RALA, RALGAPA1, RALGDS, RANBP2, RAP1B, RAPSN, RARB, RARS1, RARS2, RASA1, RAX, RBBP8, RBFOX1, RBM10, RBM28, RBPJ, RECQL4, RELN, RERE, REST, RET, RETREG1, RFT1, RFX6, RGS7, RHOBTB2, RIGI, RIMS2, RIN2, RINT1, RIPK4, RIT1, RLIM, RMI1, RMND1, RNASEH2A, RNASEH2B, RNASEH2C, RNASET2, RNF113A, RNF125, RNF13, RNF135, RNF168, RNPC3, ROBO3, ROBO4, ROGDI, ROR2, RORA, RORB, RPE65, RPGRIP1, RPGRIP1L, RPL10, RPL11, RPL13, RPL26, RPS19, RPS23, RPS26, RPS6KA3, RRAS, RRAS2, RRM1, RRM2B, RSPH1, RSPH3, RSPO2, RSPO4, RSPRY1, RSRC1, RTEL1, RTN4IP1, RTTN, RUBCN, RUNX2, RXYLT1, RYR1, RYR2, RYR3, SACS, SALL1, SALL4, SAMD9, SAMD9L, SAMHD1, SARS1, SARS2, SATB1, SATB2, SBDS, SC5D, SCAF4, SCAPER, SCARF2, SCN11A, SCN1A, SCN1B, SCN2A, SCN3A, SCN4A, SCN8A, SCNM1, SCO1, SCRIB, SCUBE3, SCYL1, SDCCAG8, SDHA, SDHAF1, SEC23A, SEC23B, SEC24D, SEC61A1, SECISBP2, SELENOI, SELENON, SEMA3A, SEMA6B, SEPSECS, SERAC1, SET, SETBP1, SETD1A, SETD1B, SETD2, SETD5, SF3B4, SGSH, SH3BP2, SH3PXD2B, SHANK1, SHANK2, SHANK3, SHH, SHMT2, SHOC2, SHOX, SHROOM3, SIAH1, SIK1, SIL1, SIM1, SIN3A, SIN3B, SIX1, SIX3, SIX5, SIX6, SKI, SKIC2, SKIC3, SLC10A7, SLC12A5, SLC12A6, SLC13A1, SLC13A5, SLC16A2, SLC17A5, SLC19A3, SLC1A2, SLC1A4, SLC22A5, SLC24A1, SLC24A4, SLC25A1, SLC25A15, SLC25A19, SLC25A20, SLC25A22, SLC25A24, SLC25A26, SLC25A38, SLC25A4, SLC25A42, SLC26A2, SLC27A4, SLC2A1, SLC2A10, SLC2A2, SLC30A7, SLC31A1, SLC32A1, SLC33A1, SLC35A1, SLC35A2, SLC35B2, SLC35C1, SLC35D1, SLC37A4, SLC38A3, SLC39A13, SLC39A8, SLC45A1, SLC46A1, SLC4A1, SLC4A11, SLC4A4, SLC52A2, SLC52A3, SLC5A5, SLC5A6, SLC5A7, SLC6A1, SLC6A17, SLC6A3, SLC6A5, SLC6A8, SLC6A9, SLC9A6, SLC9A7, SLC9A9, SLF2, SLIRP, SLX4, SMAD2, SMAD3, SMAD4, SMAD6, SMARCA2, SMARCA4, SMARCAL1, SMARCB1, SMARCC2, SMARCD1, SMARCE1, SMC1A, SMC3, SMC5, SMCHD1, SMG8, SMG9, SMO, SMOC1, SMOC2, SMPD1, SMPD4, SMS, SNAP25, SNAP29, SNIP1, SNRPB, SNRPE, SNX14, SNX3, SOBP, SON, SOS1, SOS2, SOX10, SOX11, SOX17, SOX2, SOX3, SOX4, SOX5, SOX6, SOX9, SPAG1, SPARC, SPAST, SPECC1L, SPEG, SPEN, SPG11, SPOP, SPR, SPRED1, SPRED2, SPRTN, SPRY1, SPTAN1, SPTBN1, SPTBN2, SPTBN4, SPTLC2, SRCAP, SRD5A3, SRGAP3, SRP54, SRPX2, SRRM2, SRSF1, SRY, ST14, ST3GAL3, ST3GAL5, STAC3, STAG1, STAG2, STAMBP, STAR, STAT2, STAT5B, STIL, STIM1, STN1, STRA6, STRADA, STS, STT3A, STT3B, STX1B, STXBP1, SUCLG1, SUFU, SUMF1, SUMO1, SUOX, SUPT16H, SURF1, SUZ12, SYN1, SYNCRIP, SYNE1, SYNGAP1, SYP, SYT1, SYT2, SZT2, TAB2, TAC3, TACO1, TACR3, TAF1, TAF13, TAF2, TAF4, TAF8, TAFAZZIN, TANC2, TANGO2, TAOK1, TAPT1, TARS1, TASP1, TAT, TBC1D20, TBC1D23, TBC1D24, TBC1D2B, TBCD, TBCK, TBL1XR1, TBR1, TBX1, TBX15, TBX18, TBX20, TBX22, TBX3, TBX4, TBX5, TBXAS1, TCF12, TCF20, TCF4, TCF7L2, TCN2, TCOF1, TCTN1, TCTN2, TCTN3, TDRD7, TECPR2, TEK, TELO2, TERT, TET3, TFAP2A, TFAP2B, TFE3, TFRC, TGDS, TGFB1, TGFB2, TGFB3, TGFBR1, TGFBR2, TGIF1, TH, THAP1, THG1L, THOC2, THOC6, THRA, THUMPD1, TIMM8A, TINF2, TK2, TKFC, TKT, TLK2, TLL1, TM4SF20, TMCO1, TMEM106B, TMEM114, TMEM126B, TMEM135, TMEM147, TMEM163, TMEM165, TMEM216, TMEM218, TMEM222, TMEM237, TMEM240, TMEM260, TMEM63A, TMEM63C, TMEM67, TMEM70, TMEM94, TMPRSS6, TMTC3, TMX2, TNFRSF13B, TNNT3, TNPO2, TNRC6B, TOE1, TOGARAM1, TOP3A, TP53RK, TP63, TP73, TPM2, TPM3, TPP1, TPP2, TPRKB, TRA2B, TRAF7, TRAIP, TRAPPC10, TRAPPC11, TRAPPC12, TRAPPC2, TRAPPC2L, TRAPPC4, TRAPPC9, TREX1, TRIM32, TRIM37, TRIM8, TRIO, TRIP11, TRIP12, TRIP13, TRIP4, TRIT1, TRMT1, TRMT10A, TRMT10C, TRNT1, TRPC5, TRPM1, TRPM3, TRPS1, TRPV3, TRPV4, TRPV6, TRRAP, TSC1, TSC2, TSEN15, TSEN2, TSEN34, TSEN54, TSHB, TSHR, TSHZ1, TSPAN7, TTC12, TTC19, TTC5, TTC7A, TTC8, TTI2, TTN, TUBA1A, TUBA8, TUBB, TUBB2A, TUBB2B, TUBB3, TUBB4A, TUBG1, TUBGCP2, TUBGCP4, TUBGCP6, TUFM, TUSC3, TWIST1, TWIST2, TXNL4A, TYR, TYRP1, U2AF2, UBA5, UBAP2L, UBE2A, UBE2T, UBE3A, UBE3B, UBE4A, UBR1, UBR7, UBTF, UFC1, UFM1, UFSP2, UGP2, UGT1A1, UMPS, UNC45A, UNC45B, UNC80, UPF1, UPF3B, UQCRB, UQCRFS1, UQCRQ, UROC1, UROS, USB1, USP14, USP18, USP7, USP9X, UTP4, UVSSA, VAC14, VAMP2, VANGL1, VCP, VDR, VIP, VIPAS39, VLDLR, VMA12, VMA22, VPS13B, VPS33B, VPS4A, VPS53, VRK1, VSX2, WAC, WARS1, WASF1, WASHC5, WDFY3, WDPCP, WDR11, WDR19, WDR26, WDR35, WDR37, WDR4, WDR45, WDR45B, WDR5, WDR62, WDR73, WDR81, WFS1, WNK3, WNT1, WNT10B, WNT3, WNT4, WNT5A, WNT7A, WRAP53, WT1, WWOX, XPA, XPC, XPNPEP3, XRCC4, XYLT1, XYLT2, YAP1, YARS2, YRDC, YWHAG, YY1, ZBTB16, ZBTB18, ZBTB20, ZBTB40, ZBTB7A, ZC4H2, ZCCHC8, ZDHHC15, ZDHHC9, ZEB1, ZEB2, ZFHX3, ZFHX4, ZFP57, ZFPM2, ZFYVE19, ZFYVE26, ZIC1, ZIC2, ZIC3, ZMIZ1, ZMPSTE24, ZMYM2, ZMYM3, ZMYM6, ZMYND10, ZMYND11, ZMYND8, ZNF142, ZNF148, ZNF292, ZNF407, ZNF462, ZNF526, ZNF599, ZNF711, ZNF713, ZNF750, ZSWIM6
